Paper: PMC12124979
Source: Rummagene, which extracts columns of genes from supplementary tables. Genes are given as human symbols even where the study used another organism, and not in the table's order.

Column: v1.xml-Table_I-MappedGene
Genes (7): ATP10A, GALNTL5, HTT, IGLL1, PTPRQ, TNFRSF21, WNT7B
